Paper: PMC11412978
Gene lists read by software from the paper's tables and supplementary files (Rummagene). Names were converted to human gene symbols, whatever the organism studied; row order is not kept.

Column: 41392_2024_1963_MOESM1_ESM.docx-2-Gene
Genes (10): NANOG, HIF1A, SLC2A1, LDHA, CD24, CD47, THY1, ENO1, EPCAM, HK2
